Paper: PMC12377595
Gene lists read by software from the paper's tables and supplementary files (Rummagene). Names were converted to human gene symbols, whatever the organism studied; row order is not kept.

Column: pntd.0013429.s001.xlsx-the_positive_group-Gene_Name
Genes (878): A1BG A2M ABI3BP ACAN ACP2 ACP3 ACTA2 ACTB ACTG1 ACTN4 ACVR1B ACY1 ADAMDEC1 ADAMTSL4 ADGRG1 ADGRL1 ADGRL4 ADIPOQ ADIRF ADM AFM AGRN AGT AHNAK AHSG AKR1A1 ALB ALDH2 ALDOA ALDOB ALPL AMBP AMY1A AMY2A AMY2B ANGPTL2 ANPEP ANXA1 ANXA2 ANXA3 ANXA5 APCS APOA1 APOA2 APOA4 APOB APOC1 APOC2 APOC3 APOD APOE APOF APOH APOL1 APOM APP ARHGDIA ARHGDIB ARPC5 ARSA ART3 ASGR1 ASGR2 ASS1 ATP5F1A ATP6AP1 ATRN AXL AZGP1 B2M B4GAT1 BASP1 BCAM BCAN BCHE BGLAP BGN BHMT BLVRB BMPR2 BSG BTD BTLA BTN2A1 C1QA C1QB C1QC C1QTNF4 C1R C1RL C1S C1orf159 C1orf56 C2 C3 C4A C4B C4BPA C5 C5orf15 C6 C7 C8A C8B C8G C9 CA1 CA2 CADM1 CADM2 CADM4 CALB1 CALCA CALM1 CALML3 CALR CAMP CAP1 CAPG CAPZA2 CAT CCL25 CCN2 CCN3 CCN5 CD101 CD14 CD200 CD209 CD248 CD27 CD276 CD300A CD300E CD300LG CD320 CD33 CD40 CD44 CD55 CD58 CD59 CD5L CD7 CD74 CD84 CD9 CD93 CD99L2 CDH1 CDH11 CDH13 CDH17 CDH2 CDH22 CDH5 CDHR2 CDHR5 CDSN CEACAM5 CEL CFB CFD CFH CFHR1 CFHR2 CFHR4 CFI CFL1 CFP CGREF1 CHGA CHGB CHL1 CHMP1B CHODL CILP2 CLC CLEC11A CLEC14A CLEC3B CLEC4G CLEC7A CLIC1 CLMP CLSTN3 CLU CNBP CNDP2 CNTFR CNTN1 CNTN2 COCH COL11A1 COL11A2 COL12A1 COL14A1 COL15A1 COL17A1 COL18A1 COL1A1 COL1A2 COL28A1 COL2A1 COL3A1 COL4A2 COL5A1 COL5A3 COL6A1 COL6A3 COL9A1 COLEC10 COLEC12 COMP CORO1A COTL1 CP CPB2 CPM CPN1 CPN2 CPQ CPVL CPXM1 CPZ CREB3L3 CRMP1 CRNKL1 CRTAC1 CSF1 CSF1R CSPG4 CSPG5 CST3 CST6 CSTA CSTB CTBS CTHRC1 CTSA CTSB CTSC CTSD CTSG CTSL CTSZ CTTN CUBN CX3CL1 CXCL12 CXCL16 CXCR2 DAG1 DBI DCD DCHS1 DCTN2 DDAH2 DEFA1 DEFA4 DEFB1 DKK3 DLK1 DLST DMBT1 DMKN DMP1 DNASE1 DNASE2 DPP4 DPT DSC2 DSG1 DSPP DUS2 ECM1 EDN3 EEF1A1 EFCAB14 EFEMP1 EFEMP2 EFHD2 EFNA1 EFNB1 EGF EIF5 EIF6 ELANE EMCN ENDOD1 ENG ENO1 EPCAM EPHA1 EPHA7 EPHB2 EPHB3 EPHB4 EPX ESAM EZR F10 F11 F11R F12 F13A1 F13B F2 F5 FABP1 FABP3 FABP5 FAM174A FAM20C FAM3C FBLN1 FBLN2 FBLN5 FBLN7 FBN1 FBN2 FBP1 FCAMR FCGBP FCGR2A FCGR3A FCGR3B FCMR FCN2 FCN3 FETUB FGA FGB FGFBP2 FGFR1 FGFR2 FGG FGL2 FKBP1A FLG FLNA FLNB FLNC FMOD FN1 FOLR1 FREM2 FSTL1 FURIN FXYD2 FZD4 FZD7 GAA GALE GAPDH GAS1 GASK1B GC GCHFR GDF10 GFRA1 GGH GGT1 GGT6 GLB1 GLRX GM2A GNS GOLM1 GP1BA GP2 GP6 GPC1 GPI GPLD1 GPRC5B GPRC5C GPX3 GRN GSN GSTA1 GSTO1 GSTP1 GUCA2A GUSB H1-2 H1-3 H1-4 H1-5 H2AC4 H2AZ1 H2BC12 H3C1 H4C1 HABP2 HAVCR2 HBA1 HBB HBD HBEGF HBG1 HEG1 HGFAC HLA-A HLA-B HLA-C HMCN1 HMCN2 HMGN2 HNRNPA2B1 HNRNPA3 HNRNPK HNRNPM HP HPR HPX HRC HRG HSP90AA1 HSP90AB1 HSP90B1 HSPA1A HSPA5 HSPA8 HSPB1 HSPD1 HSPG2 HTRA1 ICAM1 ICAM2 ICAM3 ICOSLG IFI30 IGF2 IGFALS IGFBP1 IGFBP2 IGFBP3 IGFBP4 IGFBP5 IGFBP7 IGFLR1 IGL IGLL1 IGLL5 IGLON5 IGSF21 IGSF8 IL10RB IL18BP IL1RAP IL2RA IL6ST INAFM1 INAFM2 ISLR IST1 ITGA7 ITGB1 ITGB3 ITIH1 ITIH2 ITIH3 ITIH4 ITM2B JAM3 JCHAIN JSRP1 KIAA0319L KIRREL1 KIT KLK1 KLKB1 KLRK1 KNG1 KRT1 KRT10 KRT13 KRT14 KRT17 KRT18 KRT19 KRT2 KRT5 KRT6A KRT7 KRT78 KRT8 KRT86 KRT9 L1CAM LACRT LAIR1 LAIR2 LAMA4 LAMA5 LAMB2 LAMP1 LAMP2 LASP1 LCAT LCN1 LCN2 LCP1 LDHA LDHB LDLR LEAP2 LFNG LGALS3 LGALS3BP LGALS9 LILRA5 LINGO1 LMAN2 LMNB1 LOC102724971 LOX LOXL1 LPA LRG1 LRP1 LRP10 LRP2 LRRC15 LRRC19 LRRC25 LSAMP LTBP1 LTBP2 LTBP3 LTBP4 LTF LUM LY6D LY6H LYPD2 LYPD3 LYVE1 LYZ MADCAM1 MAN1A1 MAPK1IP1L MARCKSL1 MASP1 MASP2 MATN4 MCAM MDH1 MEGF6 MELTF MEP1A MEPE MGAM MGP MIEN1 MIF MMP12 MMP16 MMP9 MMRN1 MMRN2 MPO MPST MRC2 MRPL33 MSLN MSN MST1 MT-CO2 MUC1 MUC20 MUCL1 MXRA8 MYH9 MYL12B MYL6 MYLK MZB1 N4BP2 NAGLU NAP1L4 NAPSA NCAM1 NCAN NCMAP NCR3LG1 NEB NECTIN1 NECTIN2 NECTIN4 NEGR1 NENF NEO1 NEU1 NGF NGFR NHERF1 NHLRC3 NID1 NME2 NOTCH1 NOTCH3 NPC2 NPTN NPTXR NRXN1 NRXN3 NSFL1C NSG1 NTM NUCB1 NUCLEOLIN NUTF2 OAF ODAM OGFOD3 OMD OPCML ORM1 ORM2 OSCAR OSTN P4HB PAK2 PARK7 PCDH1 PCDH12 PCDHGC3 PCOLCE PCSK1N PDCD1 PDCD1LG2 PDGFB PDGFRA PDGFRB PDIA3 PEBP1 PECAM1 PENK PFN1 PGA3 PGAM1 PGD PGK1 PGLS PGLYRP1 PGLYRP2 PGRMC2 PHPT1 PI15 PI16 PI3 PIANP PIGR PIK3IP1 PIP PKM PLAU PLAUR PLG PLXDC1 PLXDC2 PNP PODXL POMC PON1 POSTN PPBP PPIA PPIB PRDX1 PRDX2 PRDX6 PRELP PRG2 PRG4 PRND PRNP PROCR PROS1 PROZ PRR4 PRSS8 PRTN3 PSAP PSCA PTGDS PTGER3 PTK7 PTMA PTPRD PTPRF PTPRG PTPRJ PTPRN PTPRS PVR PXDN QPCT QSOX1 RAC2 RAMP3 RAN RARRES1 RARRES2 RBP4 RCN3 REG1A RELT RETN RIDA RNASE1 RNASE2 RNASE3 RNASET2 RNF149 ROBO4 ROR1 ROR2 RPLP2 RPS14 RPS3 RTN4 RTN4RL2 S100A11 S100A12 S100A4 S100A6 S100A8 S100A9 S100P SAA4 SCARF2 SCG2 SCG5 SCGB1A1 SCNN1G SDC1 SDC4 SDCBP SDF4 SECTM1 SELENBP1 SELENOP SELENOS SELL SEMG1 SERPINA1 SERPINA10 SERPINA3 SERPINA4 SERPINA5 SERPINA6 SERPINA7 SERPINC1 SERPIND1 SERPINF1 SERPINF2 SERPING1 SERPINI1 SEZ6L2 SFRP4 SGCA SGSH SH3BGRL SH3BGRL3 SHBG SHISA5 SHISA6 SHISA7 SIAE SIRPA SIRPB1 SLC38A10 SLC6A1 SLIT2 SLITRK1 SLURP1 SLURP2 SMIM5 SMR3B SNRPD3 SOD1 SOD3 SORT1 SPARC SPARCL1 SPINK1 SPINK5 SPINT1 SPINT2 SPOCK2 SPP1 SPRR1B SPRR2E SPRR3 SPTAN1 SRGN SST ST6GAL2 STARD9 SULF2 SUMO3 SUSD2 SUSD5 SYNPO2 TAC3 TACSTD2 TAGLN2 TALDO1 TCN2 TF TFF1 TFF2 TFF3 TGFBI TGFBR1 TGFBR2 TGFBR3 THBD THBS1 THBS3 THBS4 THSD4 THY1 TIMP1 TIMP2 TINAG TKT TMEM198 TMEM273 TMSB10 TMSB4X TNC TNFRSF10C TNFRSF12A TNFRSF14 TNFRSF1B TNR TNRC18 TNXB TPI1 TPM3 TPM4 TPP1 TRIM28 TTR TUBA1B TUBB4B TWSG1 TXN TXNDC5 TYMP UBB UBQLN4 UMOD VAMP2 VASN VCAM1 VCAN VGF VIM VMO1 VSIG4 VTCN1 VTN VWF WFDC2 XPNPEP2 XYLT1 YBX3 YIPF3 YWHAB YWHAE YWHAZ ZFPL1 ZG16B

Column: pntd.0013429.s001.xlsx-the_negative_group-Gene_Name
Genes (803): A1BG A2M ABI3BP ACAN ACP2 ACP3 ACTA2 ACTB ACTG1 ACTN4 ACVR1B ACY1 ADAMDEC1 ADAMTSL4 ADGRB2 ADGRG1 ADGRL1 ADGRL4 ADIRF ADM AFM AGRN AGT AHNAK AHSG AKR1A1 ALB ALDH2 ALDOA ALDOB ALPL AMBP AMY1A AMY2A AMY2B ANGPTL2 ANPEP ANXA1 ANXA2 ANXA5 APOA1 APOA2 APOA4 APOB APOC2 APOC3 APOD APOE APOF APOH APOL1 APP ARHGDIB ARMH4 ARSA ART3 ASGR1 ASGR2 ATP5F1A ATP6AP1 ATRN AXL AZGP1 B2M B4GAT1 BAMBI BASP1 BCAM BCAN BGLAP BGN BHMT BID BLVRB BMPR2 BSG BTD BTLA BTN2A1 C1QTNF4 C1RL C1S C1orf159 C1orf56 C2 C3 C4A C4B C5 C5orf15 C6 C7 C8A C8B C8G C9 CADM1 CADM2 CADM4 CALB1 CALCA CALM1 CALML3 CALML5 CALR CAMP CCL25 CCN2 CCN3 CCN5 CD101 CD14 CD163 CD177 CD200 CD209 CD248 CD27 CD276 CD300A CD300E CD300LG CD320 CD33 CD34 CD40 CD44 CD55 CD58 CD59 CD5L CD7 CD74 CD84 CD9 CD93 CD99L2 CDH1 CDH11 CDH13 CDH17 CDH2 CDH22 CDH6 CDHR2 CDHR5 CDSN CEACAM5 CFB CFH CFHR1 CFI CFL1 CGA CGREF1 CHGA CHGB CHL1 CHMP1B CHODL CILP2 CLEC11A CLEC14A CLEC3B CLEC4G CLEC7A CLMP CLSTN3 CLU CNBP CNDP2 CNNM3 CNTFR CNTN1 CNTN2 COCH COL11A1 COL11A2 COL12A1 COL14A1 COL15A1 COL17A1 COL18A1 COL1A1 COL1A2 COL28A1 COL2A1 COL3A1 COL4A2 COL5A1 COL5A3 COL6A1 COL6A3 COL9A1 COLEC12 COMP COTL1 CP CPM CPN2 CPQ CPVL CPXM1 CPZ CREB3L3 CRMP1 CRNKL1 CSF1 CSF1R CSPG4 CSPG5 CST3 CST4 CST6 CSTA CSTB CTBS CTHRC1 CTSA CTSB CTSC CTSD CTSL CTSZ CTTN CUBN CX3CL1 CXCL12 CXCL16 CXCR2 DAG1 DBI DCD DCHS1 DCTN2 DDAH2 DEFA1 DEFA4 DEFB1 DKK3 DLK1 DLST DMBT1 DMKN DMP1 DNASE1 DNASE2 DNER DPP4 DPT DSC2 DSG1 DSP DSPP DUS2 ECM1 EDN3 EEF1A1 EFCAB14 EFEMP1 EFEMP2 EFNA1 EFNB1 EGF EIF5 EIF6 EMCN ENDOD1 ENG ENO1 EPCAM EPHA1 EPHA7 EPHB2 EPHB3 EPHB4 ESAM EZR F10 F11R F12 F2 F5 FABP1 FABP3 FABP5 FAM174A FAM20C FAM3C FBLN1 FBLN2 FBLN5 FBLN7 FBN1 FBN2 FBP1 FCAMR FCGR3A FCGR3B FCMR FCN2 FGA FGB FGFR1 FGFR2 FGL2 FLG FLNA FLNB FLNC FMOD FN1 FOLR1 FREM2 FSTL1 FURIN FXYD2 FZD4 FZD7 GAA GAPDH GAS1 GASK1B GC GDF10 GFRA1 GGH GGT1 GINM1 GLB1 GLRX GM2A GNS GOLM1 GP2 GP6 GPC1 GPI GPR180 GPRC5B GPRC5C GPX3 GRN GSN GSTA1 GSTP1 GUCA2A GUSB H1-2 H1-3 H1-4 H1-5 H2AC4 H2BC12 H3C1 H4C1 HAVCR2 HBA1 HBB HBEGF HBG1 HEG1 HGFAC HLA-B HLA-C HMCN1 HMCN2 HNRNPA2B1 HNRNPA3 HNRNPM HP HPX HRC HRG HSP90AA1 HSP90AB1 HSP90B1 HSPA1A HSPA5 HSPA8 HSPB1 HSPD1 HSPE1 HSPG2 HTRA1 ICAM1 ICAM2 ICAM3 ICOSLG IFI30 IGF2 IGFBP1 IGFBP2 IGFBP3 IGFBP4 IGFBP5 IGFBP7 IGFLR1 IGLL1 IGLL5 IGLON5 IGSF21 IGSF8 IL10RB IL18BP IL1RAP IL2RA IL6ST INAFM1 INAFM2 ISLR IST1 ITGA7 ITGB1 ITGB3 ITIH1 ITIH2 ITIH4 ITLN1 ITM2B JAK1 JAM3 JCHAIN JSRP1 KIAA0319L KIRREL1 KLK1 KLKB1 KLRK1 KNG1 KPRP KRT1 KRT10 KRT13 KRT14 KRT16 KRT17 KRT18 KRT2 KRT5 KRT6A KRT78 KRT8 KRT86 KRT9 LACRT LAIR1 LAIR2 LAMA4 LAMA5 LAMB2 LAMC1 LAMP1 LAMP2 LASP1 LCAT LCN1 LCP1 LDHA LDHB LDLR LEAP2 LFNG LGALS3 LGALS3BP LGALS9 LILRA5 LILRB4 LINGO1 LMAN2 LMNB1 LOX LOXL1 LPA LRG1 LRP1 LRP10 LRP2 LRRC15 LRRC19 LRRC25 LSAMP LTBP1 LTBP2 LTBP3 LTBP4 LTF LUM LY6D LY6H LYPD2 LYPD3 LYVE1 LYZ MADCAM1 MAN1A1 MAPK1IP1L MARCKSL1 MASP1 MASP2 MATN4 MCAM MDH1 MEGF6 MELTF MEP1A MEPE MGAM MGP MIEN1 MIF MMP12 MMP16 MMP9 MMRN1 MMRN2 MOCS2 MPO MRGPRF MRPL33 MSLN MSN MST1 MT-CO2 MT2A MUC1 MUC20 MUCL1 MXRA8 MYLK MZB1 NAGLU NAP1L4 NAPSA NCAM1 NCAN NCKAP1L NCMAP NCR3LG1 NEB NECTIN1 NECTIN2 NECTIN4 NEGR1 NENF NEO1 NEU1 NGF NGFR NHERF1 NID1 NOTCH1 NOTCH3 NPC2 NPTN NPTXR NQO2 NRXN1 NRXN3 NSFL1C NSG1 NTM NUCB1 NUCLEOLIN NUTF2 OAF ODAM OGFOD3 OLR1 OMD OPCML OPRK1 ORM1 ORM2 OSCAR OSTN PAK2 PCDH1 PCDH12 PCDHGC3 PCOLCE PCSK1N PDCD1 PDCD1LG2 PDGFB PDGFRA PDGFRB PEBP1 PECAM1 PENK PFN1 PGA3 PGK1 PGLS PGLYRP1 PGLYRP2 PGRMC2 PHPT1 PI15 PI16 PI3 PIANP PIGR PIK3IP1 PIP PKM PLAU PLAUR PLG PLXDC1 PLXDC2 PODXL POMC PPIA PPIB PRAP1 PRDX1 PRDX2 PRDX6 PRELP PRG2 PRG4 PRND PRNP PROCR PROZ PRR4 PRRT2 PRSS8 PSAP PSCA PTGDS PTGER3 PTK7 PTMA PTPRD PTPRF PTPRG PTPRJ PTPRN PTPRS PVR PXDN QPCT QSOX1 RAMP3 RBP4 RCN3 REG1A RELT RETN RIDA RNASE1 RNASE2 RNF149 ROBO4 ROR1 ROR2 RPS3 RTN4 RTN4RL2 S100A11 S100A12 S100A6 S100A8 S100A9 S100P SCARF2 SCG2 SCG5 SCGB1A1 SCNN1G SCUBE2 SDC1 SDC4 SDCBP SDF4 SECTM1 SELENOP SELENOS SELL SERPINA1 SERPINA10 SERPINA3 SERPINA4 SERPINA5 SERPINA6 SERPINA7 SERPINC1 SERPIND1 SERPINF1 SERPINF2 SERPING1 SEZ6L2 SFRP4 SGCA SH3BGRL3 SHISA5 SHISA6 SHISA7 SIAE SIRPA SIRPB1 SLC38A10 SLC6A1 SLIT2 SLITRK1 SLURP1 SLURP2 SMIM5 SMR3B SNRPD3 SOD1 SOD3 SORT1 SPARC SPARCL1 SPINK1 SPINK5 SPINT1 SPINT2 SPOCK2 SPP1 SPRR1B SPRR2E SPRR3 SPTAN1 SST ST6GAL2 STARD9 SULF2 SUSD2 SUSD5 SYNPO2 TAC3 TACSTD2 TAGLN2 TCN2 TF TFF1 TFF2 TFF3 TGFBR1 TGFBR2 TGFBR3 THBD THBS1 THBS3 THBS4 THSD4 THY1 TIMP2 TINAG TKT TMEM198 TMEM273 TMPRSS2 TMSB10 TMSB4X TNC TNFRSF10C TNFRSF12A TNFRSF14 TNFRSF17 TNFRSF1B TNFRSF8 TNR TNRC18 TNXB TPI1 TPM3 TPP1 TRIM28 TUBA1B TUBB4B TWSG1 TXN TXNDC5 TYMP TYRO3 UBB UBQLN4 UMOD VAMP2 VASN VCAM1 VCAN VGF VIM VMO1 VSIG4 VTCN1 VTN WFDC2 XPNPEP2 XYLT1 YBX3 YIPF3 YWHAB YWHAE YWHAZ ZFPL1 ZG16B
